Paper: PMC8888397
Source: Rummagene, which extracts columns of genes from supplementary tables. Genes are given as human symbols even where the study used another organism, and not in the table's order.

Column: 10522_2021_9945_MOESM1_ESM.docx-0-GPCR
Caption: Supplementary file1 (DOCX 54 kb)
Genes (8): ADRB2, AGTR1, AGTR2, BRD2, DRD2, GPBAR1, GPER1, HTR2A
